Paper: PMC2195954
Source: Rummagene, which extracts columns of genes from supplementary tables. Genes are given as human symbols even where the study used another organism, and not in the table's order.

Column: 011085.nxml--Gene
Caption: RT-PCR assays, 0.5 μg of RNA was reverse transcribed to cDNA and gene-specific primers (**Table**)  Primer Sequences and RT-PCR ConditionsLTBP-1CD36TSP-1INT-β6uPAPAI-1MMP-9CD-44β-actin
Genes (5): CD36, LTBP1, MMP9, SERPINE1, THBS1
